Paper: PMC12374308 (part 1 of 2)
Source: Rummagene, which extracts columns of genes from supplementary tables. Genes are given as human symbols even where the study used another organism, and not in the table's order.

Column: 13046_2025_3512_MOESM17_ESM.xlsx-Site_quant_Normalized-Unnamed_4
Genes (1981): AACS, AATF, ABCE1, ABCF1, ABCF3, ABCG8, ABL2, ABLIM1, ABRAXAS1, ABT1, ACAP2, ACAT1, ACIN1, ACLY, ACOT1, ACOX1, ACP1, ACSF2, ACSL1, ACTA1, ACTB, ACTBL2, ACTN4, ACTR2, ACTR3, ADAR, ADAT1, ADD3, ADIRF, ADISSP, ADK, ADNP, ADSS2, AFDN, AFF4, AGFG1, AGGF1, AGR2, AHCTF1, AHCY, AHCYL1, AHNAK, AHNAK2, AHSA1, AIF1L, AIMP1, AIP, AK2, AKAP1, AKAP8, AKAP8L, AKT1S1, ALDOA, ALKBH2, ALKBH5, ALYREF, ANK3, ANKHD1, ANKRD30B, ANKZF1, ANLN, ANP32A, ANP32E, ANXA1, ANXA2, ANXA6, AP1B1, AP3D1, APEX1, API5, APIP, AQR, ARCN1, ARF1, ARF5, ARF6, ARFGAP1, ARFGAP2, ARFGEF1, ARFIP1, ARGLU1, ARHGAP1, ARHGAP27, ARHGAP5, ARHGDIB, ARHGEF1, ARHGEF17, ARID1B, ARID2, ARID3A, ARID3B, ARID4A, ARID4B, ARK2N, ARL14EP, ARL3, ARL6IP4, ARL6IP5, ARMC1, ARPC1B, ARPC2, ARPC5, ARPC5L, ARPIN, AS3MT, ASAP1, ASCC1, ASH2L, ASNS, ASPSCR1, ASS1, ATAD2B, ATF1, ATF7, ATG14, ATG3, ATG7, ATM, ATP1A1, ATP2A2, ATP5F1A, ATP5F1B, ATP5IF1, ATP5PD, ATRIP, ATRX, ATXN1, ATXN1L, ATXN2L, ATXN3, BACC1, BACH1, BAG1, BAG2, BAG6, BAHD1, BAIAP2, BARD1, BAZ1A, BAZ2A, BBX, BCAP31, BCCIP, BCL6, BCL9L, BCLAF1, BCOR, BEND3, BLM, BMS1, BNC1, BOD1L1, BPTF, BRD2, BRD3, BRD4, BRD8, BRF1, BRIP1, BRIX1, BRMS1L, BRPF1, BTAF1, BTF3, BTF3L4, BUB1B, BUD13, BUD23, BUD31, BZW1, BZW2, C11orf98, C19orf53, C1QBP, C1orf116, C1orf174, C1orf198, C1orf35, C5orf24, C9orf40, C9orf78, CAB39, CACYBP, CALD1, CALM3, CALR, CAMK2D, CAMK2G, CAMSAP3, CAND1, CANX, CAP1, CAP2, CAPG, CAPZA1, CAPZB, CARMIL1, CARNMT1, CASP14, CASP3, CASP7, CAST, CASZ1, CAVIN1, CAVIN3, CBFB, CBLL1, CBX1, CBX3, CBX5, CBX8, CCDC124, CCDC50, CCDC59, CCDC6, CCDC71, CCDC86, CCDC9, CCNA2, CCNT1, CCS, CCT2, CCT3, CCT4, CCT5, CCT6A, CCT8, CD2AP, CD2BP2, CD59, CDC123, CDC37, CDC42EP4, CDC5L, CDC73, CDCA5, CDK12, CDK13, CDK2, CDK5RAP3, CDK7, CDV3, CDYL, CDYL2, CEBPZ, CENPC, CENPV, CEP170, CEP43, CETN1, CFAP20, CFAP298, CFAP58, CFDP1, CFL1, CFL2, CGGBP1, CHAF1A, CHAMP1, CHD1L, CHD2, CHD3, CHD4, CHD8, CHERP, CHLSN, CHMP1A, CHMP1B, CHMP2A, CHMP2B, CHMP3, CHMP4A, CHMP4B, CHMP4C, CHMP5, CHORDC1, CHRAC1, CHTOP, CIAPIN1, CIC, CISD1, CIT, CKMT1A, CKS2, CLASRP, CLIC1, CLINT1, CLTA, CLTB, CLTC, CMSS1, CMTR1, CNBP, CNN2, CNN3, CNOT1, CNOT12, CNOT2, CNOT3, CNOT6L, COASY, COG1, COIL, COMMD8, COPA, COPB1, COPS4, COPS7A, COPS7B, COPZ1, CORO1B, CORO1C, COTL1, COX4I1, CPNE1, CPSF1, CPSF6, CRABP1, CRABP2, CREB1, CREBBP, CRIP1, CRIP2, CRIPT, CRKL, CRNKL1, CRTC2, CRTC3, CRYBG1, CSDE1, CSE1L, CSK, CSNK1A1, CSNK2A2, CSNK2B, CSRP1, CSTF3, CT45A3, CTBP2, CTCF, CTDP1, CTDSPL2, CTNNA1, CTNNBL1, CTNND1, CTTN, CUEDC2, CUL1, CUL3, CUL4A, CUL4B, CUL5, CWC15, CWC25, CWC27, CWF19L1, CWF19L2, CXXC1, CXXC5, CYB5R1, CYB5R3, CYCS, CYFIP1, CYLC2, CYRIB, CZIB, DARS1, DAXX, DAZAP1, DBI, DBN1, DBNL, DBR1, DCAF1, DCPH1, DCPS, DCTN2, DCTN6, DCTPP1, DCUN1D4, DCUN1D5, DDA1, DDAH2, DDB2, DDRGK1, DDT, DDX1, DDX17, DDX18, DDX21, DDX23, DDX24, DDX27, DDX39A, DDX39B, DDX3X, DDX41, DDX42, DDX46, DDX5, DDX50, DDX52, DDX54, DDX6, DEK, DFFA, DGCR8, DGKZ, DHCR7, DHTKD1, DHX15, DHX16, DHX29, DHX36, DHX37, DHX38, DHX8, DHX9, DIAPH1, DIDO1, DIS3, DKC1, DLAT, DLGAP4, DMAP1, DNAJA1, DNAJA2, DNAJB1, DNAJC13, DNAJC17, DNAJC8, DNAJC9, DNM1L, DNM2, DNMT1, DNTTIP1, DOCK7, DOT1L, DPF2, DPH5, DPP9, DPY30, DPYSL2, DR1, DRAP1, DRG2, DSG2, DSN1, DSP, DSTN, DTD1, DTL, DUS1L, DUS2, DYNC1H1, DYNC1I2, DYNC1LI2, DYNLL1, E2F6, EAF1, EAPP, EBNA1BP2, ECHDC1, ECPAS, ECT2, EDF1, EEA1, EEF1A1, EEF1A2, EEF1B2, EEF1D, EEF1G, EEF2, EEFSEC, EFHD1, EFHD2, EGFR, EHD1, EHMT1, EHMT2, EIF2A, EIF2S1, EIF2S2, EIF2S3, EIF3A, EIF3B, EIF3C, EIF3D, EIF3E, EIF3G, EIF3H, EIF3I, EIF3J, EIF3L, EIF4A1, EIF4A3, EIF4B, EIF4E, EIF4EBP1, EIF4G1, EIF4G2, EIF4H, EIF5, EIF5A, EIF5B, ELAC2, ELAVL1, ELL, ELOA, ELOF1, EMD, EME1, EMG1, EML4, EMSY, ENAH, ENO1, ENSA, EP300, EP400, EPB41L1, EPRS1, EPS15, EPS15L1, EPS8L1, ERC1, ERCC3, ERCC5, ERCC6, ERF, ERH, ESD, ESF1, ESYT1, ETF1, ETFB, ETV3, ETV6, EWSR1, EXOC2, EXOC8, EXOSC10, EYA3, EZR, FAM111B, FAM120A, FAM204A, FAM32A, FAM50A, FAM76B, FANCD2, FARSB, FASN, FBL, FBRS, FCHO2, FDPS, FEN1, FIGNL1, FIP1L1, FKBP15, FKBP3, FKBP4, FKBP5, FLNA, FLNB, FLYWCH2, FMN1, FN3KRP, FNBP1L, FNBP4, FOXA1, FOXI1, FOXJ3, FOXK1, FOXK2, FRA10AC1, FRG1, FSIP2, FTSJ3, FUBP1, FUS, FXR1, G6PD, GABPA, GAK, GANAB, GAPDH, GAPVD1, GARS1, GART, GATAD1, GATAD2A, GATAD2B, GATD3, GCLM, GCN1, GDAP1, GDI2, GEMIN5, GFPT1, GGA1, GGCT, GIGYF1, GIGYF2, GINS3, GIPC1, GLG1, GLOD4, GLUD1, GLUL, GMFB, GMFG, GMNN, GMPR2, GMPS, GNL2, GNL3, GOLGA2, GOLGA3, GON4L, GON7, GOT2, GPALPP1, GPATCH1, GPATCH11, GPATCH4, GPATCH8, GPI, GPKOW, GPN1, GPRASP2, GPS2, GPSM2, GREB1, GRHL2, GRIPAP1, GSE1, GSPT1, GSTM3, GTF2B, GTF2E1, GTF2E2, GTF2F1, GTF2F2, GTF2H3, GTF2I, GTF3C1, GTF3C2, GTF3C4, GTPBP4, H1-0, H1-10, H1-2, H1-3, H1-4, H1-5, H2AC14, H2AC21, H2AC6, H2AX, H2AZ2, H2BC1, H2BC11, H2BC12, H2BC12L, H2BC13, H2BC14, H2BC15, H2BC18, H2BC26, H2BC3, H2BC5, H3-3A, H3-7, H3C15, H4C1, HABP4, HADHA, HAT1, HBS1L, HCFC1, HDAC1, HDAC2, HDAC4, HDAC5, HDAC6, HDAC7, HDGF, HDGFL2, HDIP1, HDLBP, HEATR1, HEATR3, HEATR6, HELLS, HEXIM1, HINT1, HIRIP3, HIVEP1, HK2, HLF, HLTF, HMBS, HMCES, HMG20B, HMGA1, HMGB1, HMGB2, HMGB3, HMGN1, HMGN2, HNRNPA0, HNRNPA1, HNRNPA2B1, HNRNPA3, HNRNPAB, HNRNPC, HNRNPD, HNRNPDL, HNRNPF, HNRNPH1, HNRNPK, HNRNPL, HNRNPM, HNRNPU, HNRNPUL2, HOXC10, HP1BP3, HR, HSD17B10, HSP90AA1, HSP90AB1, HSP90B1, HSPA1B, HSPA4, HSPA4L, HSPA5, HSPA8, HSPA9, HSPB1, HSPD1, HSPE1, HSPH1, HTATSF1, HUWE1, HYOU1, HYPK, IARS1, ICE1, ICE2, IDH2, IFI16, IGBP1, IK, ILF3, ILKAP, IMPACT, IMPDH2, ING3, INIP, INO80D, INPPL1, INTS1, INTS10, INTS12, INTS15, INTS3, INTS4, INTS8, INTS9, IPO11, IPO7, IPO8, IPO9, IQGAP1, IRF2, IRF2BP1, IRF2BP2, IRGQ, IRS1, IRX5, ISOC1, ISYNA1, ITGB3BP, ITPK1, ITPR3, IWS1, JADE3, JMJD1C, JPT1, JPT2, KALRN, KARS1, KAT7, KAT8, KBTBD2, KDM1A, KDM1B, KDM2A, KDM2B, KDM3B, KDM5C, KGD4, KHDC4, KHDRBS1, KHSRP, KIAA1143, KIAA1217, KIF1C, KIF20B, KIF22, KIF23, KIF2A, KIF2C, KIF4A, KIF5B, KIFC1, KIN, KMT2A, KMT2B, KMT2C, KMT2D, KMT5C, KNL1, KNOP1, KPNA1, KPNA3, KPNA4, KPNA6, KPNB1, KRI1, KRR1, KRT18, LAD1, LANCL1, LANCL2, LAP3, LARP1, LARP7, LARS1, LASP1, LBR, LDHA, LENG1, LENG8, LEO1, LGALS1, LIG1, LIG3, LIMA1, LIMD1, LIN54, LLPH, LMCD1, LMNA, LOC102724594, LPGAT1, LPP, LRBA, LRRC40, LRRC59, LRRFIP1, LRWD1, LSG1, LSM12, LSM14A, LSM4, LSM7, LSR, LUZP1, LXN, LYAR, LYSMD1, MACROH2A1, MAD1L1, MAGED2, MAGOH, MAP2K4, MAP2K6, MAP4, MAPK13, MAPRE1, MAPT, MATR3, MBD1, MBD2, MBD3, MBD4, MCM3, MCM7, MCRIP2, MCRS1, MDC1, MDH1, MDH2, MEAF6, MECOM, MECP2, MED1, MED12, MED13, MED27, MED4, MED6, MEF2D, MEN1, METTL1, METTL14, METTL18, METTL3, METTL5, MFAP1, MGA, MICALL1, MICALL2, MIDEAS, MIER1, MIF, MISP, MKI67, MLH1, MLLT1, MNAT1, MOB1A, MOB3A, MORC2, MORC3, MORC4, MORF4L1, MOV10, MPHOSPH6, MPHOSPH8, MRE11, MRGBP, MROH1, MRTO4, MSH2, MSH6, MSL1, MSL2, MSN, MTA1, MTA2, MTA3, MTDH, MTHFD1, MTMR12, MTREX, MVD, MVP, MYBBP1A, MYCBP, MYG1, MYH6, MYH9, MYL6, MYO10, MYO6, NAB2, NABP1, NACA, NACC1, NAMPT, NANS, NAP1L4, NAPG, NASP, NAT10, NBN, NCAPD2, NCAPG, NCAPH, NCBP2, NCBP3, NCDN, NCKAP1, NCOA2, NCOA3, NCOA6, NCOR1, NCOR2, NEBL, NECAP1, NECAP2, NEDD8, NEIL1, NEK9, NELFA, NELFE, NEMF, NFATC2, NFATC2IP, NFIC, NFIX, NFYA, NHEJ1, NHERF1, NHERF2, NHLRC2, NIFK, NIPBL, NIPSNAP2, NISCH, NKAP, NKAPD1, NKIRAS2, NKRF, NLRP2, NME2, NMNAT1, NOC3L, NOC4L, NOL10, NOL12, NOL6, NOL7, NOL8, NOLC1, NOM1, NONO, NOP14, NOP16, NOP2, NOP56, NOP58, NOP9, NOPCHAP1, NOSIP, NPEPL1, NPEPPS, NPLOC4, NPM1, NR3C1, NSD1, NSD2, NSD3, NSF, NSFL1C, NSRP1, NSUN2, NT5DC1, NUB1, NUCKS1, NUCLEOLIN, NUDC, NUDCD3, NUDT21, NUDT5, NUFIP1, NUFIP2, NUMA1, NUP133, NUP153, NUP214, NUP50, NUP98, NUSAP1, NVL, NXF1, OAS3, OBI1, OCIAD1, OCLN, ODR4, OGA, OGFR, OGT, OLA1, OPTN, ORC2, ORC3, OTUB1, OVCH2, OVOL2, P4HB, PA2G4, PABPC1, PABPN1, PACS1, PAF1, PAFAH1B1, PAGR1, PAICS, PAK1IP1, PAK2, PAK4, PAPOLA, PAPSS1, PARG, PARK7, PARN, PARP1, PARVA, PATJ, PATZ1, PAWR, PAXBP1, PAXIP1, PAXX, PBK, PBRM1, PCBP1, PCBP2, PCF11, PCLAF, PCMT1, PCNA, PCNP, PCNT, PCYT1A, PCYT2, PDAP1, PDCD4, PDCD5, PDCL3, PDE12, PDIA3, PDLIM1, PDLIM3, PDLIM4, PDLIM5, PDLIM7, PDS5A, PDS5B, PDZK1, PELP1, PES1, PFDN2, PFDN4, PFDN6, PFKL, PFKM, PFKP, PFN1, PGAM1, PGAP1, PGD, PGK1, PGR, PHACTR2, PHAX, PHB1, PHC2, PHC3, PHF10, PHF14, PHF2, PHF20L1, PHF23, PHF3, PHF5A, PHF6, PHGDH, PHIP, PHLDB2, PHRF1, PIAS4, PIK3CB, PIN4, PINX1, PIP4K2A, PIP4K2C, PJA2, PKM, PKN1, PKN2, PLAA, PLEC, PLIN3, PLK1, PLPBP, PLRG1, PLS3, PML, PMVK, PNISR, PNKP, PNN, POF1B, POGZ, POLA1, POLB, POLD1, POLD2, POLD3, POLD4, POLDIP3, POLE4, POLI, POLL, POLR1E, POLR1G, POLR2A, POP1, POP4, PPA1, PPAN, PPHLN1, PPIA, PPIB, PPIG, PPIL2, PPIL4, PPIP5K2, PPL, PPM1G, PPME1, PPP1CA, PPP1CB, PPP1CC, PPP1R10, PPP1R11, PPP1R12A, PPP1R13L, PPP1R14B, PPP1R2, PPP1R8, PPP2R2A, PPP2R2D, PPP2R5C, PPP2R5D, PPP4R3A, PPP4R3B, PPWD1, PQBP1, PRC1, PRCC, PRDM2, PRDX1, PRDX2, PRDX6, PREX1, PRKAG1, PRKAR1A, PRKAR2A, PRKCI, PRKCSH, PRKDC, PRKRIP1, PRMT2IP, PRMT5, PRMT6, PRP4K, PRPF18, PRPF19, PRPF3, PRPF31, PRPF38A, PRPF38B, PRPF4, PRPF40B, PRPF6, PRPF8, PRR12, PRR3, PRRC1, PRRC2A, PRRC2C, PSIP1, PSMA1, PSMA2, PSMA3, PSMA4, PSMA6, PSMA7, PSMB3, PSMB5, PSMC1, PSMC2, PSMC3, PSMD1, PSMD11, PSMD12, PSMD2, PSMD3, PSMD4, PSMD6, PSMD8, PSMD9, PSME2, PSME3IP1, PSME4, PSMG1, PSPC1, PTBP1, PTGES3, PTMA, PTPN11, PTPN2, PTTG2, PUF60, PUM3, PURB, PUS1, PUS7, PWP2, PWWP2A, PWWP2B, PXN, PYGB, PYGL, PYGO2, PYM1, QPRT, QRICH1, QSER1, RAB11FIP1, RAB13, RAB1A, RAB3GAP1, RAB3GAP2, RAB3IP, RAB7A, RABGEF1, RABGGTB, RABL6, RACGAP1, RACK1, RAD17, RAD21, RAD50, RAD54B, RAE1, RAI1, RALGAPA1, RALY, RAN, RANBP1, RANBP2, RARS1, RASAL1, RAVER1, RB1, RBBP4, RBBP5, RBBP6, RBBP7, RBM10, RBM12B, RBM14, RBM15, RBM17, RBM20, RBM22, RBM25, RBM26, RBM27, RBM28, RBM33, RBM39, RBM5, RBM6, RBM8A, RBMX, RBP1, RBP7, RCC2, RCOR1, RCOR3, RDX, RECQL, RECQL5, REEP5, RELA, RELB, REPIN1, REPS2, RESF1, REXO2, RFC1, RFC4, RFX5, RGS10, RIC8A, RIF1, RIGI, RIOK1, RMI1, RNASEH2A, RNASEH2B, RNF113A, RNF114, RNF169, RNF20, RNF213, RNGTT, RNMT, RNPEP, RNPS1, RPA1, RPAIN, RPF2, RPL10A, RPL11, RPL12, RPL13, RPL13A, RPL14, RPL15, RPL17, RPL18A, RPL19, RPL21, RPL22, RPL23A, RPL24, RPL26, RPL26L1, RPL27, RPL27A, RPL28, RPL29, RPL3, RPL30, RPL31, RPL34, RPL35, RPL35A, RPL36, RPL36A, RPL37, RPL37A, RPL38, RPL4, RPL5, RPL6, RPL7, RPL7A, RPL8, RPL9, RPLP2, RPN1, RPP30, RPP38, RPRD2, RPS10, RPS11, RPS12, RPS13, RPS14, RPS15, RPS16, RPS17, RPS18, RPS19, RPS2, RPS20, RPS21, RPS23, RPS25, RPS27, RPS27A, RPS28, RPS29, RPS3, RPS3A, RPS4X, RPS5, RPS6, RPS6KA4, RPS6KB1, RPS7, RPS8, RPS9, RPSA, RRBP1, RREB1, RRM2, RRP1, RRP12, RRP15, RRP1B, RRP7A, RRP8, RRP9, RRS1, RSBN1, RSBN1L, RSF1, RSL1D1, RSL24D1, RSRC2, RTF1, RTF2, RTKN, RUVBL2, RXRB, RYBP, S100A10, S100A11, S100A14, S100A16, S100A2, S100A4, S100A6, S100A7, S100A8, S100A9, SACK1H, SAE1, SAFB, SAFB2, SAMD1, SAMHD1, SAP30, SAP30BP, SARNP, SART1, SART3, SATB1, SBDS, SCAF1, SCAF11, SCIN, SCML2, SCRN3, SCYL1, SDAD1, SEC16A, SEC22B, SEC31A, SEC61B, SEC63, SELENOH, SENP3, SEPTIN11, SEPTIN2, SEPTIN7, SEPTIN9, SERBP1, SET, SETD1A, SETD1B, SETD2, SETD3, SETD5, SETX, SF1, SF3A1, SF3A2, SF3A3, SF3B1, SF3B2, SF3B6, SFMBT1, SFN, SFPQ, SFSWAP, SH3BGRL, SH3GL1, SH3GLB2, SH3PXD2B, SHC1, SHMT2, SHOC2, SHTN1, SIN3A, SIN3B, SINHCAF, SIRAL1, SIRPA, SIRT6, SKP1, SLBP, SLC25A1, SLC25A24, SLC25A3, SLC25A5, SLC25A6, SLC27A1, SLC27A2, SLC27A3, SLC27A4, SLC35B2, SLC4A1AP, SLFN13, SLK, SLTM, SLU7, SMAP1, SMARCA1, SMARCA4, SMARCA5, SMARCAD1, SMARCAL1, SMARCB1, SMARCC1, SMARCC2, SMARCD1, SMARCD2, SMC1A, SMC3, SMC4, SMC5, SMCHD1, SMG9, SMN1, SMNDC1, SNAP29, SNCG, SNF8, SNRNP200, SNRNP40, SNRPA, SNRPA1, SNRPB2, SNRPC, SNRPD3, SNRPE, SNRPG, SNRPN, SNU13, SNUPN, SNW1, SNX1, SNX2, SNX5, SNX6, SNX9, SOCS5, SOD1, SON, SOX13, SOX9, SP1, SPAG17, SPAG7, SPEN, SPIN1, SPIN3, SPRR2D, SPTBN1, SPTBN4, SRBD1, SREK1, SRP14, SRP72, SRPK1, SRPRA, SRRM1, SRRM2, SRRT, SRSF1, SRSF10, SRSF11, SRSF2, SRSF4, SRSF5, SRSF6, SS18, SS18L1, SSB, SSBP1, SSBP2, SSBP3, SSBP4, SSH3, SSNA1, SSRP1, ST13, STAG1, STAM, STAP2, STARD10, STAT1, STAU1, STEEP1, STIP1, STK25, STK26, STK3, STMN1, STRBP, STRIP1, STRN, STRN4, STT3B, STX5, STXBP1, SUB1, SUDS3, SUGP1, SUGP2, SULT1A2, SUMO2, SUMO3, SUPT16H, SUPT5H, SURF2, SUZ12, SYAP1, SYF2, SYMPK, SYNCRIP, SYTL2, SYVN1, TAF15, TAF3, TAF4, TAGLN, TAGLN2, TALDO1, TARDBP, TASOR2, TASP1, TBC1D5, TBCA, TBCB, TBCE, TBL1X, TBL1XR1, TCEA1, TCEAL1, TCEAL3, TCEAL4, TCERG1, TCF19, TCF20, TCF3, TCOF1, TCP1, TDG, TDP1, TDRKH, TDRP, TEAD1, TECR, TERF2IP, TES, TEX10, TFAP2A, TFAP2C, TFIP11, THAP11, THG1L, THOC2, THRAP3, THUMPD1, THYN1, TIA1, TIMELESS, TJP2, TK1, TKFC, TKT, TLE1, TLE3, TLK2, TMA16, TMA7, TMPO, TMSB4X, TOGARAM2, TOM1L1, TOP1, TOP2A, TOP2B, TOPBP1, TOX4, TP53, TP53BP1, TP53I11, TP53I3, TPD52, TPD52L1, TPD52L2, TPI1, TPM3, TPM4, TPR, TPX2, TRA2A, TRA2B, TRAPPC5, TRERF1, TRIM22, TRIM24, TRIM25, TRIM28, TRIM29, TRIM33, TRIM37, TRIM47, TRIP10, TRIP12, TRIP4, TRIR, TRMT1, TRMT5, TRMT6, TRMU, TRPS1, TRUB1, TSEN54, TSLIG2, TSN, TSNAX, TSPYL5, TSR1, TSSC4, TTC1, TTLL12, TUBA1B, TUBB, TUBB4B, TUFM, TUT1, TWF1, TXN, TXNDC9, TXNL4A, TXNRD1, U2AF2, U2SURP, UBA2, UBAP2L, UBE2E1, UBE2E2, UBE2E3, UBE2I, UBE2K, UBE2M, UBE2N, UBE2T, UBE2V1, UBE2V2, UBE3A, UBE3C, UBN2, UBR7, UBTF, UBXN1, UBXN7, UFC1, UFD1, UGDH, UHRF1, UIMC1, UNC119B, UNC45A, UNG, UPF1, UPF2, UPF3A, UPF3B, URB1, USP10, USP13, USP14, USP22, USP3, USP48, USP7, UTP14C, UTP20, UTP23, UTP25, UTP3, VAPA, VAPB, VARS1, VASP, VBP1, VCL, VCP, VCPIP1, VCX2, VDAC1, VDAC2, VDAC3, VEZF1, VIM, VIRMA, VPS33B, VPS4B, VRK3, VTA1, WAC, WAPL, WBP11, WBP4, WDHD1, WDR12, WDR33, WDR4, WDR43, WDR44, WDR45B, WDR70, WDR73, WDR77, WDR89, WIZ, WNK1, WRNIP1, XAB2, XPC, XPO1, XPO5, XPO7, XRCC1, XRCC4, XRCC5, XRCC6, XRN1, YAP1, YARS1, YIF1A, YJU2, YKT6, YLPM1, YME1L1, YTHDC1, YWHAB, YWHAE, YWHAG, YWHAQ, YWHAZ, YY1, ZBTB1, ZBTB10, ZBTB21, ZBTB38, ZBTB4, ZBTB40, ZBTB7A, ZBTB7B, ZC3H11A, ZC3H14, ZC3H15, ZC3H18, ZC3H4, ZC3H8, ZC3HAV1, ZC3HC1, ZCCHC8, ZCRB1, ZFAND1, ZFC3H1, ZFP91, ZFR, ZFX, ZFYVE19, ZGPAT, ZHX2, ZHX3, ZMAT2, ZMIZ1, ZMYM2, ZMYM3, ZMYM4, ZMYND8, ZNF148, ZNF174, ZNF185, ZNF207, ZNF217, ZNF219, ZNF280C, ZNF281, ZNF318, ZNF385A, ZNF451, ZNF512B, ZNF516, ZNF532, ZNF592, ZNF609, ZNF638, ZNF639, ZNF644, ZNF672, ZNF687, ZNF706, ZNF740, ZNF787, ZNF800, ZNHIT1, ZRANB2, ZYX

Column: 13046_2025_3512_MOESM18_ESM.xlsx-GO-related_proteins-Gene_name
Genes (161): AATF, ABCF1, ADNP, AHNAK, AHSA1, ALDOA, ALKBH5, ANLN, ANXA2, API5, ARF1, BCLAF1, BTF3, CAP1, CBX3, CDYL, CFL1, CHD4, CNN2, CTTN, CUL1, CYRIB, DDX1, DDX39A, DDX39B, DDX3X, DDX42, DEK, DIAPH1, DKC1, DNAJB1, DUS1L, EDF1, EEF1A1, EEF2, EIF3B, EIF3D, EIF3G, EIF4G1, ENO1, FEN1, FUS, GAPDH, GATAD2A, GATAD2B, GTF2F1, GTF2I, GTF3C1, GTPBP4, HCFC1, HDGF, HINT1, HMGB1, HNRNPH1, HNRNPM, HNRNPU, HSP90AA1, HSPA8, HSPB1, HSPH1, HTATSF1, INTS10, KRT18, LARS1, LMNA, MACROH2A1, MAD1L1, MAP4, MDH2, MIF, MYH9, NAP1L4, NCOR1, NCOR2, NONO, NPM1, NUCLEOLIN, OLA1, ORC2, PAK2, PARP1, PCMT1, PDIA3, PDS5A, PDS5B, PFDN2, PFKM, PFKP, PGAM1, PGK1, PHC3, PLEC, PMVK, POLD1, PPIA, PPME1, PPP1R2, PRMT5, PRPF6, PSMA7, PUF60, PUS7, RAN, RBM14, RBM15, RBM17, RECQL, RPL13, RPL14, RPL18A, RPL23A, RPL24, RPL27A, RPL29, RPL3, RPL37A, RPL4, RPL5, RPL7, RPS10, RPS12, RPS20, RPS23, RPS25, RPS27A, RPS3A, RPS5, RPS6, RPS8, RREB1, SAE1, SAFB2, SART3, SBDS, SERBP1, SF3A2, SFN, SFPQ, SH3GL1, SKP1, SLC27A4, SRSF6, SSB, SUB1, TCOF1, THRAP3, TKT, TOP1, TRA2A, VASP, WDR12, WIZ, XRCC6, YARS1, YWHAQ, YWHAZ, ZC3H14, ZMIZ1, ZMYND8, ZNF207, ZNF687

Column: 13046_2025_3512_MOESM18_ESM.xlsx-KEGG-related_proteins-Gene_name
Genes (81): ALDOA, ARF1, CBX3, CFL1, CTTN, CUL1, DDX39B, DDX42, DIAPH1, DKC1, DNAJB1, EEF1A1, EEF2, ENO1, FEN1, FUS, GAPDH, GTPBP4, HMGB1, HNRNPC, HNRNPM, HNRNPU, HSP90AA1, HSPA8, HSPH1, KRT18, LARS1, MACROH2A1, MAD1L1, MDH2, MYH9, NUCLEOLIN, ORC2, PAK2, PARP1, PDIA3, PFKM, PFKP, PGAM1, PGK1, POLD1, PPIA, PRPF6, PUF60, RAN, RBM17, RPL13, RPL14, RPL18A, RPL23A, RPL24, RPL27A, RPL28, RPL29, RPL3, RPL37A, RPL4, RPL5, RPL7, RPS10, RPS12, RPS20, RPS23, RPS25, RPS27A, RPS3A, RPS5, RPS6, RPS8, SBDS, SF3A2, SFN, SKP1, SRSF6, TCOF1, TKT, TRA2A, XRCC6, YARS1, YWHAQ, YWHAZ
